Paper: PMC10814585
Source: Rummagene, which extracts columns of genes from supplementary tables. Genes are given as human symbols even where the study used another organism, and not in the table's order.

Column: cancers-16-00447.nxml-Table_1-Target_Ag
Genes (9): CD19, CD22, CD33, CD79B, EGFR, ERBB2, TF, TNFRSF17, TNFRSF8
